Paper: PMC10800110
Gene lists read by software from the paper's tables and supplementary files (Rummagene). Names were converted to human gene symbols, whatever the organism studied; row order is not kept.

Column: ndt-20-83.nxml-Table_2-Genes
Genes (19): ANO2, CD300E, CSF2RB, FSD2, SP5, NKX2-1, CXCL10, SLC9A2, LCN2, TIMP1, NTF3, B9D1, HSPB1, LNP1, TACSTD2, KRT71, KRT77, SCN5A, MEF2B
